Paper: PMC11879818
Source: Rummagene, which extracts columns of genes from supplementary tables. Genes are given as human symbols even where the study used another organism, and not in the table's order.

Column: DataSheet1.docx-0-Target_Gene
Genes (11): TREM2, CD36, GAPDH, CX3CR1, AXL, ITGAM, MFGE8, CCL3, MERTK, FN1, MRC1
